Gene lists read by software from the paper's tables and supplementary files (Rummagene). Names were converted to human gene symbols, whatever the organism studied; row order is not kept.

Genes (10): ABL1 AKT1 ALK APC ATM BRAF CDH1 CDKN2A CSF1R CTNNB1
Column: v1.xml-Table_2-Ion_Ampliseq_Cancer_Hostspot_Panel_v2_CHPV2

Genes (10): EGFR ERBB2 ERBB4 EZH2 FBXW7 FGFR1 FGFR2 FGFR3 FLT3 GNA11
Column: v1.xml-Table_2-Unnamed_1

Genes (10): GNAQ GNAS HNF1A HRAS IDH1 IDH2 JAK2 JAK3 KDR KIT
Column: v1.xml-Table_2-Unnamed_2

Genes (10): KRAS MET MLH1 MPL NOTCH1 NPM1 NRAS PDGFRA PIK3CA PTEN
Column: v1.xml-Table_2-Unnamed_3

Genes (10): PTPN11 RB1 RET SMAD4 SMARCB1 SMO SRC STK11 TP53 VHL
Column: v1.xml-Table_2-Unnamed_4

Paper: PMC4591249
